Paper: PMC6300607 (part 1 of 2)
Gene lists read by software from the paper's tables and supplementary files (Rummagene). Names were converted to human gene symbols, whatever the organism studied; row order is not kept.

Column: 41467_2018_7620_MOESM6_ESM.xlsx-Gene_Overlap-Unnamed_2
Caption: of THP1 cells using either SRPK1 gRNA or treatment with 3 µM SPHINX31 for 2**4**  Supplementary Data 4
Genes (2316): AAAS, AAMP, AASDHPPT, ABCA2, ABCA7, ABCB10, ABCB8, ABCC4, ABCE1, ABCF2, ABHD10, ABHD3, ABI1, ABRACL, ABRAXAS1, ACACA, ACADVL, ACAP2, ACBD3, ACBD5, ACIN1, ACLY, ACOT13, ACOT8, ACP1, ACSF2, ACSF3, ACSL3, ACTL6A, ACTR10, ACTR2, ACTR3, ACYP2, ADAM10, ADAM17, ADAM9, ADARB1, ADAT2, ADD1, ADD2, ADD3, ADGRA2, ADGRL3, ADI1, ADNP, AEBP2, AFDN, AFF1, AFTPH, AGAP3, AGBL5, AGGF1, AGO3, AGPAT3, AGPAT5, AGPS, AHCTF1, AHCYL1, AHNAK, AHR, AIDA, AIF1, AIMP1, AIP, AK2, AK3, AK9, AKAP11, AKAP8L, AKAP9, AKNA, AKR1A1, AKT1, AKT1S1, AKT2, ALCAM, ALDH3A2, ALDH3B1, ALDOA, ALG13, ALG3, ALG5, ALG8, ALS2, AMD1, AMPD2, ANAPC16, ANAPC2, ANAPC4, ANAPC5, ANGEL2, ANKMY1, ANKRA2, ANKRD10, ANKRD11, ANKRD13C, ANKRD17, ANKRD28, ANO6, ANP32A, ANP32E, ANTXR2, ANXA1, ANXA11, ANXA4, ANXA5, ANXA7, AP1AR, AP1S2, AP2A2, AP3S1, AP4M1, AP5Z1, APEH, APEX1, API5, APIP, APLP2, APOL4, APP, APPBP2, APPL1, APPL2, APRT, ARF4, ARFGEF1, ARFIP2, ARFRP1, ARHGAP11A, ARHGAP18, ARHGEF1, ARHGEF10, ARHGEF2, ARHGEF6, ARHGEF7, ARID2, ARIH2, ARL1, ARL5A, ARL6IP6, ARL8B, ARMC1, ARMC10, ARMC8, ARMCX4, ARPC2, ARPC5, ARPP19, ARRB1, ARSK, ASAH1, ASAP1, ASCC3, ASNS, ASPH, ASPSCR1, ASS1, ASXL1, ASXL2, ATAD1, ATAD2, ATAD3B, ATF2, ATF4, ATG12, ATG13, ATG3, ATG4B, ATG5, ATL2, ATOX1, ATP11B, ATP13A1, ATP2A2, ATP2C1, ATP5F1D, ATP5F1E, ATP5IF1, ATP5MC1, ATP5ME, ATP5MG, ATP5PB, ATP5PF, ATP6AP2, ATP6V0A2, ATP6V0B, ATP6V0E1, ATP6V1A, ATP6V1C1, ATP6V1G1, ATP8B4, ATRN, ATXN1, ATXN10, ATXN2L, AUP1, AZI2, AZIN1, AZU1, B2M, BAG2, BAG6, BANF1, BAZ1A, BAZ2A, BBS7, BCAS2, BCAT1, BCCIP, BCKDHB, BCL11A, BCL2, BCL2L1, BCL2L13, BCLAF1, BCOR, BDH1, BDP1, BECN1, BEST1, BET1, BIRC2, BIRC5, BIRC6, BLMH, BLTP2, BLTP3B, BMP2K, BNIP2, BOLA3, BPHL, BPTF, BRAT1, BRCA1, BRCA2, BRD1, BRD4, BRD7, BRD8, BRI3, BROX, BRWD1, BSG, BTAF1, BTBD1, BTBD7, BTF3, BTF3L4, BTK, BUB1, BUB3, BZW1, C1D, C5AR2, CAAP1, CAB39, CABIN1, CABLES1, CACNA2D4, CACYBP, CALCOCO2, CALM1, CAND1, CANX, CAPN15, CAPN7, CAPRIN1, CAPZA2, CAPZB, CARD8, CARHSP1, CARS2, CASC3, CASP4, CASP7, CASP8AP2, CAST, CAT, CBFB, CBX3, CCAR2, CCDC117, CCDC138, CCDC14, CCDC25, CCDC50, CCDC59, CCDC77, CCDC82, CCDC88A, CCDC90B, CCDC91, CCM2, CCNA2, CCNC, CCND3, CCNG1, CCNI, CCNL1, CCNL2, CCNT2, CCNY, CCT2, CCT4, CCT6A, CCT8, CD151, CD164, CD33, CD4, CD46, CD47, CD53, CD70, CDADC1, CDC123, CDC16, CDC23, CDC27, CDC42, CDC42SE1, CDC42SE2, CDC50A, CDC5L, CDC73, CDCA7, CDK1, CDK10, CDK12, CDK16, CDK17, CDK6, CDKN1B, CDKN2A, CDS2, CELF1, CELF2, CENPH, CENPK, CENPN, CENPQ, CENPU, CEP120, CEP170, CEP57, CEP78, CERT1, CFL1, CGAS, CGGBP1, CHAF1A, CHCHD10, CHCHD2, CHCHD3, CHCHD7, CHD1, CHD9, CHID1, CHMP5, CHORDC1, CHPT1, CHRAC1, CHTOP, CIAO1, CIAO2A, CIBAR1, CIC, CIRBP, CIZ1, CKAP2, CKS2, CLASP2, CLASRP, CLCN3, CLCN7, CLEC11A, CLIC4, CLINT1, CLIP1, CLK1, CLK3, CLN8, CLNS1A, CLPX, CLTC, CMAS, CMPK1, CMTM6, CMTR2, CNBP, CNDP2, CNIH1, CNIH4, CNN2, CNOT2, CNOT3, CNOT6, CNOT6L, CNOT7, CNP, CNTLN, CNTRL, COA1, COA5, COA6, COG4, COG5, COIL, COLGALT1, COMMD10, COMMD4, COMMD6, COMMD8, COPS2, COPS6, COPS7B, COPS8, COQ4, CORO1C, COX11, COX4I1, COX5A, COX6C, COX7A2L, COXFA4, CPD, CPEB2, CPNE3, CPNE5, CPSF6, CPSF7, CRBN, CREB1, CREBZF, CREM, CRYBG3, CRYZL1, CSDE1, CSE1L, CSGALNACT2, CSMD3, CSNK2A2, CSPP1, CSTF3, CTBP1, CTBS, CTDP1, CTDSPL2, CTNNA1, CTNNB1, CTNNBIP1, CTSA, CTSB, CTSC, CTSG, CTSH, CTSS, CUL4A, CUL9, CUTA, CUX1, CXXC1, CXXC5, CYB5R4, CYBRD1, CYCS, CYRIB, CYTH1, DAP3, DARS1, DARS2, DAZAP1, DAZAP2, DCAF13, DCAF6, DCAF7, DCTN4, DCUN1D4, DDA1, DDIT4, DDX17, DDX21, DDX23, DDX27, DDX3X, DDX42, DDX52, DEF8, DEK, DELE1, DENND10, DENND1A, DENND1B, DENND1C, DENND3, DENND4B, DENND4C, DENR, DEPDC1B, DERA, DERL1, DFFA, DGKE, DGKZ, DGUOK, DHFR, DHPS, DHX15, DHX29, DHX36, DHX40, DHX9, DIAPH1, DICER1, DIDO1, DIMT1, DIS3, DLAT, DLD, DLGAP4, DLX4, DMAC1, DMAC2, DMAC2L, DMXL1, DMXL2, DNA2, DNAAF5, DNAJB12, DNAJB14, DNAJB6, DNAJC19, DNAJC2, DNAJC21, DNAJC7, DNM2, DNPEP, DOCK6, DOCK8, DOK3, DOT1L, DPEP2, DPH3, DPM1, DPP9, DPY19L1, DPY19L4, DPYD, DR1, DRAM2, DRC8, DROSHA, DUS1L, DUSP22, DUSP3, DUT, DYNC1I2, DYNC1LI2, DYNLL1, DYRK1B, DYRK2, E2F3, EBF1, EBNA1BP2, ECHDC1, ECI1, ECT2, EDEM3, EEA1, EED, EEF1A1, EEF1D, EFR3A, EFTUD2, EHBP1L1, EI24, EIF1, EIF1AX, EIF2A, EIF2B1, EIF2B5, EIF2S2, EIF2S3, EIF3A, EIF3B, EIF3D, EIF3E, EIF3G, EIF3H, EIF3J, EIF3K, EIF3L, EIF3M, EIF4A3, EIF4B, EIF4E2, EIF4G1, EIF4G3, EIF4H, EIF5, EIF5A, EIF5B, ELANE, ELAVL1, ELF1, ELF2, ELOA, ELOC, ELOVL5, ELP2, EMB, EMC4, EMILIN2, EMP3, ENAH, ENDOV, ENKD1, ENOPH1, ENOSF1, ENSA, ENTR1, ENY2, EPB41L2, EPB41L3, EPC2, EPRS1, EPS15, EPS15L1, ERAL1, ERAP1, ERAP2, ERBIN, ERCC1, ERCC2, ERH, ERI1, ERICH1, ERLEC1, ERP29, ESD, ETF1, ETFA, ETFDH, ETNK1, EVL, EWSR1, EXD3, EXOC2, EXOC3, EXOC5, EXOC6, EXOC7, EXOSC10, EXOSC8, EZH2, FADS3, FAHD2A, FAM111A, FAM114A2, FAM120A, FAM120AOS, FAM162A, FAM199X, FAM204A, FAM3C, FAM76B, FAM91A1, FANCI, FAR1, FARP2, FARSA, FASTKD1, FASTKD2, FBL, FBRSL1, FBXL17, FBXL3, FBXO3, FBXO38, FBXO5, FBXW2, FCF1, FCHSD2, FDFT1, FDPS, FGFR1OP2, FKBP1A, FKBP2, FKBP4, FKBP5, FKBP8, FLNA, FLT3, FMNL1, FNBP1, FNDC3A, FOCAD, FOXJ3, FOXN2, FOXP4, FPGS, FRA10AC1, FUBP1, FUBP3, FUS, FXR1, FXYD5, FYN, FYRD1, FYTTD1, G2E3, G3BP1, G6PD, GAA, GABARAPL2, GABPA, GAK, GALNT1, GANAB, GAPDH, GART, GBE1, GCA, GCC2, GCLM, GDI2, GEMIN6, GFM1, GGA2, GGCX, GGH, GGNBP2, GHDC, GHITM, GIT2, GK, GLA, GLRX3, GLS, GLUD1, GMCL1, GMNN, GMPPA, GMPR2, GNA12, GNA13, GNAQ, GNAS, GNB4, GNL2, GNPDA2, GNPNAT1, GOLGA7, GOLIM4, GOLM2, GPAA1, GPALPP1, GPAT4, GPATCH4, GPBP1, GPBP1L1, GPD2, GPN2, GPN3, GPR107, GPR108, GPR85, GRAMD1A, GRAMD4, GRINA, GRK2, GRSF1, GSDMD, GSE1, GSKIP, GSR, GSTK1, GTF2A1, GTF2A2, GTF2H1, GTF2H3, GTF2IRD2B, GTF3A, GTF3C2, GTPBP4, GUCD1, GUK1, H2AJ, H2AZ1, H2AZ2, H3-3A, HACD3, HADH, HADHB, HAUS1, HBS1L, HCLS1, HDAC1, HDAC2, HDAC5, HDHD5, HDLBP, HEBP2, HECTD3, HEMK1, HERC2, HERC3, HERC4, HERPUD2, HINT1, HINT3, HLTF, HMGA1, HMGB1, HMGB2, HMGCR, HMGN2, HMGN3, HMGN5, HMMR, HNRNPA1, HNRNPA1L3, HNRNPA2B1, HNRNPAB, HNRNPC, HNRNPD, HNRNPDL, HNRNPF, HNRNPH1, HNRNPH3, HNRNPLL, HNRNPM, HNRNPR, HNRNPUL1, HORMAD1, HP1BP3, HPCAL1, HPRT1, HPS1, HPS3, HPS4, HPS5, HSDL2, HSF1, HSP90AA1, HSPA13, HSPA4, HSPA9, HSPB1, HSPD1, HSPH1, HYCC1, IARS1, IBTK, ICE2, ICMT, ID2, IDH3A, IDH3B, IDI1, IER2, IFI16, IFIH1, IFNAR1, IFNGR1, IFT25, IFT88, IGBP1, IGF2BP2, IGFBP2, IGFBP7, IKBKB, IKZF2, IL18, IL1RAP, ILF2, ILF3, IMMP2L, IMPA1, IMPDH1, INF2, ING3, INO80E, INPP4A, INPP5D, INSIG1, INTS1, INTS10, INTS3, INTS6, IP6K2, IPO5, IPO7, IPO9, IQCB1, IQCE, IQGAP1, IRAK4, IREB2, IRF3, ISCA1, ISCU, ISG20L2, ITCH, ITFG2, ITGA4, ITGAE, ITGAL, ITGB1, ITGB1BP1, ITGB3BP, ITM2B, ITPR1, ITPRID2, ITSN1, IVD, IVNS1ABP, JAK1, JKAMP, JMJD6, JOSD1, JTB, KAT5, KAT6B, KATNBL1, KBTBD6, KCNAB2, KCTD18, KCTD9, KDM1B, KDM2B, KDM3B, KDM5C, KEAP1, KGD4, KHDRBS1, KHNYN, KIAA0513, KIAA1586, KIDINS220, KIF20B, KIF23, KIF5B, KLF13, KLHL7, KLHL8, KMT2C, KMT5B, KPNA2, KPNA3, KPNB1, KRAS, KRI1, KTN1, KYNU, LAIR1, LAMP1, LAMP2, LAMTOR1, LAMTOR5, LANCL1, LANCL2, LAPTM5, LARP1B, LARP4, LARP4B, LARS1, LAS1L, LBR, LCP2, LDHA, LDLRAD4, LEMD3, LENG8, LETMD1, LGALS1, LGALS3BP, LIG1, LIG4, LIMA1, LIMD2, LIMK2, LINS1, LIPA, LMAN1, LMBR1, LMBRD1, LMBRD2, LMNA, LMNB1, LMO2, LNPK, LONP2, LONRF1, LRIF1, LRP10, LRP11, LRPPRC, LRRC41, LSM1, LSM12, LSM14A, LSM4, LSM5, LSM6, LTO1, LUC7L, LUC7L3, LYL1, LYN, LYPLA1, LYRM2, LYRM4, LYRM7, LZTS2, M6PR, MACROH2A1, MAD2L1, MAD2L2, MAEA, MAGOH, MAGOHB, MAGT1, MAK16, MAN1A1, MAN2A1, MAN2A2, MAN2C1, MANEA, MAP3K1, MAP3K20, MAP3K5, MAP3K7, MAP4, MAP4K5, MAPK1, MAPK1IP1L, MAPK6, MAPK9, MAPKAPK3, MAPKAPK5, MARF1, MARK3, MASTL, MAT2A, MAT2B, MATK, MATR3, MAX, MBD1, MBD2, MBD4, MBD5, MBNL1, MBOAT7, MBTD1, MBTPS1, MCCC2, MCM2, MCM3, MCM4, MCM7, MCMBP, MCPH1, MCUR1, MDFIC, MDH1, MDH2, ME2, MEA1, MEAF6, MECP2, MED10, MED13L, MED21, MED22, MED24, MED28, MED4, MEF2C, MEF2D, MEGF8, MEIS2, METAP1, METAP2, METRN, METTL17, METTL21A, METTL3, METTL5, MFF, MFSD12, MGLL, MGST1, MGST2, MIA3, MIB1, MICU2, MIER1, MINDY2, MIS18BP1, MITD1, MKI67, MKRN1, MLC1, MLEC, MLLT10, MLLT6, MLST8, MLX, MMAB, MMGT1, MMS19, MMS22L, MOB1A, MOB3A, MORF4L1, MORF4L2, MPC1, MPHOSPH10, MPHOSPH6, MPHOSPH9, MPRIP, MPST, MPV17, MR1, MRE11, MRPL1, MRPL18, MRPL23, MRPL3, MRPL32, MRPL35, MRPL37, MRPL4, MRPL41, MRPL42, MRPL43, MRPL50, MRPL51, MRPL52, MRPS14, MRPS18C, MRPS25, MRPS27, MRPS7, MRS2, MRTO4, MSH2, MSI2, MTA3, MTCH1, MTCH2, MTDH, MTERF4, MTFR1, MTHFD2, MTIF2, MTMR4, MTMR6, MTO1, MTRF1, MTRR, MTX2, MVD, MYB, MYBBP1A, MYCBP2, MYL12A, MYO19, MYO1F, MYO1G, MYO9B, MYRF, MZT1, NAA15, NAA20, NABP1, NADK2, NADSYN1, NAIF1, NAMPT, NANOS1, NAP1L1, NAP1L4, NAPG, NAPRT, NARF, NARS1, NARS2, NASP, NBN, NBPF1, NBR1, NCAM2, NCAPD3, NCAPG2, NCAPH, NCBP1, NCBP2, NCF4, NCKAP1L, NCKIPSD, NCOA2, NCOA3, NCOA4, NCOR1, NDC1, NDEL1, NDFIP1, NDFIP2, NDRG1, NDUFA5, NDUFA6, NDUFAF3, NDUFAF4, NDUFB10, NDUFS2, NDUFV1, NECTIN2, NEDD1, NEK6, NEK7, NELFCD, NEMF, NET1, NFE2L1, NFIC, NFXL1, NFYA, NFYB, NGDN, NGLY1, NHP2, NIP7, NIPA2, NIPBL, NIPSNAP3A, NIPSNAP3B, NIT1, NKD2, NLE1, NLRC5, NMD3, NMT1, NNT, NOL11, NOL8, NOLC1, NPEPPS, NPLOC4, NPM1, NPRL3, NPTN, NQO1, NR4A2, NRAS, NRBP1, NREP, NSD1, NSD3, NSF, NSL1, NSMCE2, NSUN2, NT5C, NT5C3A, NTPCR, NUB1, NUBP2, NUCB2, NUCKS1, NUCLEOLIN, NUDCD1, NUDT1, NUDT16, NUDT21, NUDT4, NUDT5, NUDT6, NUMA1, NUMB, NUP133, NUP153, NUP155, NUP43, NUP54, NUP58, NUP93, NUS1, NUSAP1, NUTF2, NXF1, NXT2, OAZ1, OCIAD1, OFD1, OGDH, OGFR, OGT, OLA1, OPTN, ORAI2, ORC3, ORMDL1, OSBPL8, OSBPL9, OSGEP, OSTC, OSTM1, OTUD4, OTUD6B, OXCT1, OXSR1, P2RX1, P4HB, PABPC1, PABPC4, PAFAH1B2, PAFAH1B3, PAG1, PAICS, PAIP1, PAIP2, PAK1, PAK2, PAN3, PANK2, PAPOLA, PARK7, PARL, PARP10, PARP4, PARP8, PARVG, PBK, PBRM1, PBX3, PCCB, PCGF5, PCGF6, PCID2, PCM1, PCMT1, PCNA, PCNP, PCNX1, PCNX4, PCSK7, PCYT2, PDCD10, PDCD2, PDCD5, PDGFRB, PDHA1, PDHX, PDIA6, PDS5A, PDS5B, PDXDC1, PDXK, PEPD, PEX2, PFDN5, PFKL, PFKP, PGAM1, PGGT1B, PGK1, PGLS, PGM2, PGS1, PHAX, PHB1, PHF10, PHF14, PHF20L1, PHIP, PHKB, PHLDB1, PHTF2, PHYKPL, PI4K2B, PIAS3, PICALM, PIEZO1, PIGB, PIGK, PIGN, PIGP, PIH1D1, PIK3AP1, PIK3CB, PIK3R1, PIKFYVE, PIM1, PITRM1, PJA2, PKD2, PKM, PLAC8, PLAGL1, PLCB2, PLEC, PLEKHF2, PLK4, PLRG1, PLS1, PLSCR1, PLXNB2, PLXND1, PM20D2, PMAIP1, PMPCA, PMPCB, PNISR, PNKD, PNN, POGK, POGZ, POLI, POLL, POLR1A, POLR1B, POLR1D, POLR2B, POLR2F, POLR2H, POLR3D, POLR3E, POM121, POMP, POP5, POT1, PPA1, PPARA, PPIA, PPIE, PPIG, PPIL4, PPIP5K2, PPM1A, PPP1CA, PPP1CC, PPP1R12A, PPP1R15B, PPP1R2, PPP2R2A, PPP2R2D, PPP2R5A, PPP2R5C, PPP3CA, PPP3CB, PPP4C, PPP4R3A, PPP4R3B, PPP5C, PPP6C, PPP6R3, PPWD1, PRCP, PRDM2, PRDX3, PRDX6, PRELID1, PRELID3B, PREPL, PRKAA1, PRKACB, PRKCI, PRKCSH, PRKDC, PRMT2, PRMT7, PRP4K, PRPF3, PRPF31, PRPF39, PRPF4, PRPF40A, PRPF8, PRPS2, PRPSAP1, PRRC1, PRRC2C, PSAT1, PSEN1, PSIP1, PSMA4, PSMA7, PSMB1, PSMB2, PSMB4, PSMC3, PSMC6, PSMD10, PSMD12, PSMD13, PSMD2, PSMD3, PSMD6, PSMD8, PSME2, PSME3IP1, PSME4, PSMF1, PSPH, PSTK, PTAR1, PTBP3, PTCD2, PTCD3, PTDSS1, PTEN, PTER, PTGER4, PTGES3, PTK2B, PTMA, PTOV1, PTP4A1, PTP4A2, PTPA, PTPN12, PTPN2, PTPN22, PTPN7, PTPRC, PTRH1, PTRH2, PUF60, PUM1, PUM2, PWWP2A, PXK, QKI, QTRT1, R3HCC1, R3HDM1, RAB10, RAB11FIP2, RAB14, RAB18, RAB1A, RAB28, RAB2A, RAB40B, RAB5A, RAB6A, RABEP1, RABEP2, RABL2B, RAC1, RAD1, RAD17, RAD23B, RAD50, RAD51C, RALY, RAN, RANBP2, RANBP9, RAP1A, RAP1B, RAP2C, RARS1, RASGRP2, RB1, RB1CC1, RBBP4, RBBP6, RBBP7, RBM17, RBM22, RBM25, RBM26, RBM28, RBM3, RBM39, RBM45, RBM8A, RBPJ, RC3H2, RCBTB1, RCCD1, RCHY1, RCN1, RCN2, RCOR3, RCSD1, RDH10, RDX, RECQL, RER1, RFC2, RFC3, RFC5, RFK, RFX5, RFXANK, RFXAP, RGS12, RGS18, RGS19, RHEB, RHOA, RHOBTB3, RHOT1, RIC8A, RICTOR, RIDA, RIF1, RINT1, RIOK3, RMDN1, RMND1, RMND5B, RNF11, RNF13, RNF145, RNF19A, RNF213, RNF216, RNF220, RNF38, RNF41, RNF44, ROCK1, RP2, RPAIN, RPAP2, RPE, RPF2, RPL10A, RPL11, RPL12, RPL14, RPL15, RPL19, RPL22, RPL22L1, RPL27, RPL28, RPL29, RPL30, RPL31, RPL34, RPL35, RPL35A, RPL37, RPL37A, RPL38, RPL41, RPL6, RPL7, RPL7L1, RPL8, RPL9, RPLP0, RPLP1, RPN1, RPN2, RPP40, RPRD1A, RPS12, RPS14, RPS15, RPS16, RPS19, RPS21, RPS23, RPS24, RPS25, RPS26, RPS27, RPS27A, RPS27L, RPS28, RPS4X, RPS6, RPS6KA1, RPS6KB2, RPS9, RRAGD, RREB1, RRM1, RRM2B, RRN3, RRP8, RSL1D1, RSL24D1, RSPRY1, RSRC1, RSRC2, RSU1, RTCA, RTN4, RUNX2, RUVBL1, RUVBL2, RXRA, RXYLT1, SACM1L, SACS, SAFB2, SAMSN1, SAP18, SAP30L, SAR1A, SAR1B, SARAF, SART3, SATB2, SAV1, SBF1, SCAF11, SCAMP1, SCAPER, SCARB1, SCLT1, SCML2, SCRN3, SCYL2, SDCBP, SDF4, SDHAF3, SDHC, SEC13, SEC23A, SEC23B, SEC24A, SEC24B, SEC24C, SEC24D, SEC61A1, SEC62, SEC63, SECISBP2, SECISBP2L, SEH1L, SEL1L, SELENOI, SELENOS, SELENOT, SEMA4D, SENP6, SEPHS1, SERBP1, SERINC1, SERP1, SERPINB1, SET, SETD7, SETDB2, SF1, SF3A2, SF3A3, SF3B1, SFPQ, SFT2D1, SFXN1, SH3BGRL, SH3BP2, SH3KBP1, SH3YL1, SHKBP1, SHMT2, SHOC2, SHPRH, SIN3A, SIN3B, SINHCAF, SIRT1, SKA2, SKAP2, SKIC3, SKP2, SLBP, SLC16A1, SLC16A3, SLC17A9, SLC20A2, SLC25A11, SLC25A13, SLC25A19, SLC25A32, SLC25A36, SLC25A39, SLC25A40, SLC25A46, SLC26A6, SLC2A5, SLC30A5, SLC30A9, SLC33A1, SLC35B1, SLC35B3, SLC35F5, SLC35G1, SLC38A10, SLC38A2, SLC39A10, SLC39A6, SLC39A7, SLC39A9, SLC3A2, SLC41A3, SLC44A1, SLC46A3, SLC5A6, SLC71A1, SLC71A2, SLTM, SLU7, SMAD2, SMAP1, SMARCA2, SMARCAD1, SMARCD2, SMC1A, SMC2, SMC4, SMC5, SMCHD1, SMIM14, SMIM15, SMIM19, SMIM30, SMNDC1, SMS, SNAP23, SNAPC2, SND1, SNRNP70, SNRPA, SNRPA1, SNRPC, SNRPD2, SNRPE, SNU13, SNX1, SNX13, SNX16, SNX18, SNX2, SNX20, SNX3, SNX6, SOCS2, SOD1, SOD2, SON, SOS2, SOX4, SP3, SPAG9, SPART, SPAST, SPATA33, SPCS2, SPCS3, SPEN, SPG11, SPG7, SPIDR, SPOP, SPPL2A, SPRYD7, SPTSSA, SPTY2D1, SQSTM1, SREBF1, SREBF2, SREK1, SRGN, SRP14, SRP54, SRP72, SRP9, SRPK1, SRPK2, SRRM1, SRRT, SRSF11, SRSF3, SRSF4, SRSF5, SRSF6, SRSF7, SRSF9, SS18, SS18L1, SSBP2, SSBP4, SSR3, SSR4, ST13, ST3GAL4, ST7L, STAG2, STARD3NL, STAT1, STAT6, STING1, STIP1, STK11, STK25, STK26, STOM, STRAP, STRN3, STRN4, STT3B, STX10, STX4, STX7, STXBP3, SUB1, SUCLA2, SUCLG2, SUCO, SUGP2, SUGT1, SUMF2, SUMO1, SUPT16H, SUPT20H, SUZ12, SYNJ2, SYPL1, SYTL1, TADA1, TAF15, TAF1B, TAF1C, TAF2, TAF5L, TAF8, TAF9, TANK, TAOK3, TARBP1, TARDBP, TARS1, TASOR, TASOR2, TATDN1, TAX1BP1, TBC1D15, TBC1D31, TBCA, TBCB, TBCD, TBKBP1, TBL1XR1, TBL2, TBXAS1, TCAIM, TCEA1, TCEA2, TCEAL8, TCERG1, TCF12, TCF3, TCTN1, TDP2, TECPR1, TENT2, TESMIN, TFCP2, TFDP1, TFEC, TFG, TFRC, TGIF1, THADA, THAP1, THAP6, THEM4, THG1L, THOC1, THOC2, THOP1, THRA, TIAL1, TIMCC, TIMM17A, TIMM44, TIMM50, TIMM9, TIMMDC1, TIMP1, TJAP1, TK1, TKFC, TKT, TLE5, TLN1, TM2D1, TM2D3, TM9SF2, TM9SF3, TMA16, TMA7, TMBIM6, TMCO1, TMED10, TMED2, TMED3, TMED5, TMED9, TMEM106B, TMEM123, TMEM126B, TMEM128, TMEM131, TMEM14C, TMEM161B, TMEM165, TMEM167A, TMEM177, TMEM18, TMEM183A, TMEM192, TMEM201, TMEM209, TMEM219, TMEM230, TMEM243, TMEM259, TMEM260, TMEM38B, TMEM41B, TMEM50A, TMEM50B, TMEM59, TMEM64, TMEM65, TMEM69, TMEM87A, TMF1, TMOD3, TMPO, TMSB4X, TMTC4, TMX1, TNKS, TNKS2, TNPO1, TNPO2, TNRC6B, TOB1, TOMM20, TOMM22, TOP1, TOP1MT, TOP2A, TOPBP1, TOR1AIP1, TP53BP1, TP53I13, TPGS2, TPI1, TPM3, TPP2, TPRA1, TRA2A, TRA2B, TRABD, TRAF3, TRAFD1, TRAM1, TRAPPC2L, TRAPPC8, TRIM23, TRIM24, TRIM33, TRIM37, TRIM41, TRIM65, TRIP12, TRIP13, TRIQK, TRMT13, TRMU, TRNT1, TRPM7, TRUB1, TSC1, TSLIG3A, TSLIG3B, TSN, TSPAN3, TTC14, TTC17, TTC3, TTC32, TTC33, TTC7A, TTF2, TTYH3, TUBA1B, TUBB6, TUBE1, TUBGCP2, TUBGCP3, TUG1, TVP23B, TWF1, TWSG1, TXN, TXNDC17, TXNDC9, TXNL4A, TXNRD1, TYMS, U2AF1, U2AF2, UBA1, UBA2, UBA3, UBA5, UBA52, UBA6, UBAC2, UBC, UBE2B, UBE2C, UBE2D1, UBE2D2, UBE2D3, UBE2E1, UBE2G1, UBE2G2, UBE2I, UBE2J1, UBE2K, UBE2L3, UBE2M, UBE2Q2, UBE2S, UBE2V2, UBE3A, UBE3C, UBE4A, UBL5, UBLCP1, UBP1, UBQLN1, UBR3, UBR5, UBTF, UBXN4, UBXN7, UBXN8, UCHL5, UCK2, UEVLD, UFD1, UFL1, UFM1, UFSP2, UGP2, UHMK1, UHRF1, UHRF2, UMPS, UNC93B1, UNG, UNK, UNKL, UQCRB, UQCRC2, UQCRH, URI1, UROS, USB1, USO1, USP1, USP10, USP11, USP14, USP16, USP3, USP36, USP39, USP42, USP48, USP7, USP8, UTP11, UTP25, UTP6, UTRN, VAMP8, VAPA, VASP, VAT1, VDAC1, VEGFA, VEZF1, VIRMA, VMA22, VPS13A, VPS13C, VPS26A, VPS26B, VPS26C, VPS28, VPS36, VPS41, VPS4B, VPS52, VRK3, VTA1, VTI1A, VWA5A, WAC, WAPL, WARS1, WASHC4, WDFY1, WDR12, WDR18, WDR26, WDR27, WDR36, WDR4, WDR41, WDR43, WDR44, WDR45B, WDR55, WDR82, WIPF1, WIPI2, WSB1, WT1, WTAP, WWP1, XBP1, XPNPEP1, XPO1, XPO4, XPO6, XPOT, XPR1, XRCC4, XRCC5, XRN2, YBX3, YEATS4, YIPF4, YME1L1, YTHDF1, YTHDF2, YTHDF3, YWHAE, YWHAZ, YY1, ZBTB1, ZBTB11, ZBTB33, ZBTB35, ZBTB44, ZC3H13, ZC3H15, ZCCHC10, ZCCHC2, ZCCHC7, ZCCHC9, ZDHHC14, ZDHHC20, ZDHHC24, ZDHHC3, ZDHHC6, ZFAND1, ZFAND2B, ZFAND6, ZFPM1, ZFTRAF1, ZFX, ZFY, ZMIZ1, ZMPSTE24, ZMYM4, ZMYND11, ZNF226, ZNF24, ZNF251, ZNF263, ZNF267, ZNF280D, ZNF283, ZNF317, ZNF326, ZNF346, ZNF428, ZNF431, ZNF44, ZNF444, ZNF451, ZNF638, ZNF644, ZNF678, ZNF706, ZNF76, ZNF800, ZNF862, ZNF91, ZNHIT3, ZNRF2, ZRANB2, ZWINT, ZXDC, ZZZ3

Column: 41467_2018_7620_MOESM6_ESM.xlsx-Splicing_Event_Overlap-Unnamed_3; 41467_2018_7620_MOESM6_ESM.xlsx-Splicing_Event_Overlap-Unnamed_9
Caption: of THP1 cells using either SRPK1 gRNA or treatment with 3 µM SPHINX31 for 2**4**  Supplementary Data 4
Genes (1272): AAAS, AASDHPPT, ABCB10, ABCB8, ABCE1, ABCF2, ABI1, ABRACL, ACACA, ACADVL, ACBD3, ACIN1, ACSL3, ACTL6A, ACTR2, ACTR3, ADAM9, ADARB1, ADAT2, ADD2, ADGRA2, ADI1, ADNP, AEBP2, AGO3, AGPAT3, AGPAT5, AGPS, AHCTF1, AHNAK, AHR, AIF1, AIMP1, AK3, AK9, AKAP9, AKT1S1, AKT2, ALCAM, ALDH3B1, ALDOA, ALG13, ALG3, ALS2, AMD1, ANAPC2, ANAPC5, ANGEL2, ANKRA2, ANKRD10, ANKRD13C, ANKRD17, ANKRD28, ANO6, ANP32A, ANP32E, ANXA4, ANXA5, AP1AR, AP3S1, AP5Z1, APEX1, APIP, APLP2, ARFGEF1, ARHGEF1, ARHGEF10, ARHGEF6, ARHGEF7, ARID2, ARL4A, ARL5A, ARL6IP6, ARLN, ARMC1, ARMC8, ARMCX4, ARPC5, ARPP19, ARRB1, ARSK, ASAH1, ASNS, ASPH, ASPSCR1, ATAD1, ATAD2, ATF4, ATG13, ATG3, ATG4B, ATP11B, ATP13A1, ATP2A2, ATP5IF1, ATP6AP2, ATP6V0A2, ATP6V0B, ATP6V1A, ATXN1, AUP1, AZIN1, AZU1, B2M, B3GAT3, BAG2, BAG6, BANF1, BAZ2A, BCAT1, BCCIP, BCKDHB, BCL11A, BCL2, BCL2L13, BCLAF1, BCOR, BEST1, BET1, BMP2K, BOLA3, BPHL, BPTF, BRCA2, BRD1, BRD4, BRWD1, BSG, BTAF1, BTF3, BTK, BUB3, BZW1, C11orf58, C19orf25, C1D, C1orf174, C1orf52, C2orf68, C5AR2, C5orf15, C6orf89, CAB39, CABLES1, CACNA2D4, CALM1, CAMKK1, CANX, CAPRIN1, CAPZA2, CARD8, CARHSP1, CARS2, CAST, CBFB, CBX3, CCDC14, CCDC32, CCDC59, CCDC77, CCDC82, CCDC90B, CCM2, CCNC, CCND3, CCNG1, CCNI, CCNL1, CCNL2, CCNT2, CCT8, CD151, CD164, CD33, CD4, CD46, CD47, CD70, CDC16, CDC23, CDC42SE1, CDC50A, CDC5L, CDC73, CDCA7, CDK1, CDK10, CDK12, CDK6, CDKN1B, CDKN2A, CDS2, CELF2, CENPH, CENPK, CENPN, CENPU, CEP170, CEP57, CHCHD2, CHCHD3, CHCHD7, CHLSN, CHORDC1, CHTOP, CIAO2A, CIBAR1, CIRBP, CKS2, CLIC4, CLINT1, CLK1, CLK3, CLN8, CLTC, CMPK1, CMTR2, CNBP, CNDP2, CNIH4, CNOT6L, CNOT7, CNTLN, COA1, COA5, COA6, COLGALT1, COMMD10, COMMD4, COMMD6, COMMD8, COPS2, COPS8, COQ4, CORO1C, COX11, COX6C, COX7A2L, CPEB2, CPNE3, CPNE5, CPSF6, CPSF7, CRBN, CREB1, CREBZF, CSDE1, CSE1L, CSMD3, CSNK2A2, CSTF3, CTBP1, CTBS, CTNNBIP1, CTSA, CTSC, CTSG, CTSH, CUL4A, CXXC5, CYCS, CYRIB, DARS1, DAZAP1, DAZAP2, DCAF7, DCPH1, DCTN4, DDA1, DDIT4, DDX17, DDX21, DDX23, DDX27, DDX52, DEF8, DEK, DELE1, DENND1A, DENND3, DEPDC1B, DGKE, DGKZ, DGUOK, DHFR, DHX9, DIDO1, DIMT1, DIS3, DLAT, DLD, DLGAP4, DMAC2, DMAC2L, DNAJB12, DNAJB6, DNAJC2, DNAJC21, DNM2, DOCK8, DPH3, DPM1, DPY19L4, DPYD, DR1, DRAM2, DRC8, DROSHA, DTWD1, DUT, DYNC1I2, DYNC1LI2, DYRK1B, E2F3, EBNA1BP2, EEA1, EEF1A1, EEF1D, EFR3A, EFTUD2, EGLN1, EHBP1L1, EIF1, EIF1AX, EIF2A, EIF2B5, EIF2S3, EIF3B, EIF3D, EIF3E, EIF3K, EIF3M, EIF4B, EIF4E2, EIF4G1, EIF4H, EIF5, EIF5A, EIF5B, ELOA, ELOC, ELOVL5, EMB, ENAH, ENDOV, ENKD1, ENOSF1, ENTR1, ENY2, EPS15L1, ERAP1, ERBIN, ERCC1, ERCC2, ERH, ERI1, ERICH1, ERP29, ESD, ETFA, EVL, EWSR1, EXD3, EXOC5, EXOSC8, FAHD2A, FAM111A, FAM120A, FAM3C, FAM76B, FAM91A1, FARP2, FARSA, FASTKD1, FBL, FBRSL1, FBXL17, FBXL3, FBXO3, FBXO5, FDFT1, FGFR1OP2, FIBCD1, FLNA, FLT3, FOXN2, FOXP4, FPGS, FUBP1, FUBP3, FUS, FXR1, FYN, G6PD, GAA, GABARAPL2, GABPA, GAK, GALNT1, GAPDH, GAPVD1, GART, GBE1, GCA, GCLM, GGCX, GGNBP2, GHITM, GIT2, GK, GLA, GLS, GMPR2, GNA13, GNAQ, GNAS, GNB4, GNL2, GNPDA2, GOLGA7, GOLIM4, GPALPP1, GPAT4, GPBP1L1, GPR107, GPR108, GRK2, GSDMD, GSE1, GSKIP, GTF2A1, GTF2H1, GTF2H3, GTF2IRD2B, GTF3A, GTF3C2, GTPBP4, H2AJ, H2AZ1, H3-3A, HCLS1, HDAC2, HDLBP, HEBP2, HEMK1, HERC2, HINT1, HLTF, HMGA1, HMGB1, HMGB2, HMGN2, HMGN3, HMGN5, HNRNPA1, HNRNPA1L3, HNRNPA2B1, HNRNPAB, HNRNPC, HNRNPD, HNRNPDL, HNRNPF, HNRNPH1, HNRNPH3, HNRNPR, HNRNPUL1, HP1BP3, HPRT1, HPS1, HPS4, HSP90AA1, HSPA13, HSPA4, HSPB1, HSPD1, HSPH1, HTT, HYCC1, IBTK, ICMT, IDH3A, IDI1, IER2, IFIH1, IFNAR1, IFT25, IKBKB, IKZF2, IL1RAP, ILF3, IMMP2L, IMPA1, ING3, INPP5D, INSIG1, INTS1, INTS3, INTS6, IPO5, IPO7, IPO9, IQCB1, IQCE, ISCA1, ISG20L2, ITFG2, ITGAE, ITM2B, ITPR1, ITSN1, IVD, IVNS1ABP, JMJD6, JOSD2, KBTBD6, KCTD18, KDM2B, KDM3B, KGD4, KIAA0513, KIF23, KIF5B, KMT2C, KMT5B, KPNA2, LAIR1, LAMP1, LAMP2, LAMTOR1, LANCL1, LARP1B, LBR, LCP2, LDHA, LDLRAD4, LEMD3, LENG8, LETMD1, LGALS1, LIG1, LIG4, LIMK2, LINS1, LMAN1, LMBR1, LMBRD1, LMBRD2, LMNB1, LMO2, LONP2, LRIF1, LRPPRC, LRRC41, LSM14A, LSM5, LTAP1, LUC7L, LUC7L3, LYPLA1, LYRM2, LYRM4, LYRM7, MACROH2A1, MAD2L1, MAD2L2, MAEA, MAGOHB, MAN1A1, MAN2A1, MAP3K1, MAP4K5, MARF1, MARK3, MASTL, MAT2A, MAT2B, MATR3, MAX, MBD5, MBNL1, MBOAT7, MBTD1, MCM3, MCM7, MCPH1, MDFIC, MDH2, MEA1, MEAF6, MECP2, MED10, MED21, MED22, MED28, MED4, MEF2C, MEF2D, MEIS2, METAP2, METRN, METTL21A, METTL26, METTL5, MGLL, MGST2, MIB1, MIER1, MIER3, MINDY2, MKRN1, MLC1, MLLT6, MMAB, MMGT1, MMS19, MOB3A, MPHOSPH6, MPHOSPH9, MPRIP, MPST, MPV17, MR1, MROH1, MRPL18, MRPL23, MRPL3, MRPL4, MRPL41, MRPL42, MRPL43, MRPL50, MRPL52, MRPS14, MRPS25, MSI2, MTA3, MTDH, MTERF4, MTFR1, MTHFD2, MTMR4, MTMR6, MTRF1, MYL12A, MYO1G, MYO9B, MYRF, MZT1, NABP1, NAIF1, NANOS1, NAP1L1, NAPG, NARF, NARS1, NARS2, NBPF1, NBR1, NCAM2, NCAPD3, NCBP2, NDFIP1, NDFIP2, NDUFA5, NDUFAF3, NDUFAF4, NDUFS2, NDUFV1, NEDD1, NEK6, NEK7, NEMF, NET1, NFE2L1, NFIC, NFXL1, NFYB, NIPSNAP3A, NIT1, NKD2, NMD3, NMT1, NPM1, NR4A2, NRAS, NSD1, NSUN2, NT5C3A, NTPCR, NUB1, NUCB2, NUCKS1, NUCLEOLIN, NUDT12, NUDT16, NUDT21, NUDT6, NUMA1, NUMB, NUP54, NUP58, NUP93, NUS1, NUSAP1, NXF1, NXT2, OAZ1, OGDH, ORAI2, ORMDL1, OSBPL8, OSGEP, OSTC, OTUD6B, OXCT1, P2RX1, PABPC1, PABPC4, PAFAH1B2, PAG1, PAICS, PAIP2, PAN3, PANK2, PAPOLA, PARK7, PARP8, PARVG, PCGF6, PCID2, PCMT1, PCNA, PCNP, PCNX1, PCSK7, PCYT2, PDCD2, PDCD5, PDS5B, PDXK, PFKP, PGAM1, PGGT1B, PGK1, PHB1, PHF20L1, PHLDB1, PI4K2B, PICALM, PIEZO1, PIGK, PIGP, PIH1D1, PIN4, PITRM1, PJA2, PKM, PLAC8, PLAGL1, PLEKHF2, PLS1, PLSCR1, PM20D2, PMAIP1, PML, PMPCB, PNISR, PNKD, PNN, POGK, POLR1A, POLR2B, POLR3E, POMP, PPA1, PPARA, PPIA, PPIG, PPP1CA, PPP1CC, PPP1R15B, PPP2R2D, PPP2R5C, PPP3CB, PPP4R3B, PPWD1, PRDX3, PRELID3B, PRKAA1, PRKCI, PRKCSH, PRKDC, PRMT2, PRP4K, PRPF3, PRPF31, PRPF39, PRPF40A, PRPF8, PRRC1, PSIP1, PSMA4, PSMA7, PSMB2, PSMC3, PSMC6, PSMD10, PSMD3, PSMD6, PSMD8, PSPH, PSTK, PTBP3, PTCD3, PTGER4, PTGES3, PTK2B, PTMA, PTOV1, PTP4A1, PTPN12, PTRH1, PUM2, PWWP2A, PXK, QKI, QTRT1, R3HCC1, RAB11FIP2, RAB14, RAB1A, RAB2A, RAB40B, RAB6A, RABEP2, RABL2B, RAD1, RAD17, RAN, RANBP9, RAP1A, RAP1B, RAP2C, RB1, RB1CC1, RBIS, RBM17, RBM25, RBM26, RBM28, RBM3, RBM39, RBM45, RBM8A, RBPJ, RC3H2, RCHY1, RCN2, RCOR3, RCSD1, RECQL, RER1, RFC3, RFK, RFXAP, RGS12, RIC8A, RIDA, RIF1, RINT1, RMDN1, RMND5B, RNF11, RNF19A, RNF213, RNF44, ROCK1, RP2, RPAIN, RPAP2, RPE, RPL10A, RPL11, RPL12, RPL14, RPL15, RPL19, RPL22, RPL22L1, RPL27, RPL28, RPL29, RPL30, RPL31, RPL34, RPL35, RPL35A, RPL37, RPL37A, RPL38, RPL41, RPL6, RPL7, RPL7L1, RPL8, RPL9, RPLP0, RPLP1, RPRD1A, RPS12, RPS14, RPS15, RPS16, RPS19, RPS21, RPS23, RPS24, RPS25, RPS26, RPS27, RPS27A, RPS27L, RPS28, RPS4X, RPS6, RPS6KA1, RPS9, RRAGD, RRN3, RRP8, RSL1D1, RSL24D1, RSRC1, RUNX2, RUVBL1, RXRA, SACS, SAFB2, SAMSN1, SAMTOR, SAP18, SAP30L, SAR1B, SARAF, SAV1, SCAF11, SCAMP1, SCAPER, SCLT1, SCML2, SCYL2, SDCBP, SDF4, SDHAF3, SDHC, SEC23B, SEC24B, SEC24D, SEC62, SEC63, SELENOI, SEMA4D, SERBP1, SERINC1, SERP1, SET, SETD7, SETDB2, SF1, SF3A3, SF3B1, SFPQ, SH3BGRL, SH3YL1, SHOC2, SIN3B, SINHCAF, SIRT1, SLC16A1, SLC16A3, SLC20A2, SLC25A19, SLC25A32, SLC25A36, SLC25A40, SLC25A46, SLC30A5, SLC33A1, SLC35F5, SLC35G1, SLC38A10, SLC38A2, SLC39A10, SLC39A7, SLC39A9, SLC44A1, SLC71A1, SLFN11, SMC4, SMIM14, SMIM15, SMIM30, SMS, SNRNP70, SNRPA1, SNRPD2, SNRPE, SNU13, SNX1, SNX20, SNX3, SOD1, SON, SP3, SPART, SPATA33, SPCS2, SPCS3, SPEN, SPIDR, SPTSSA, SPTY2D1, SQSTM1, SREK1, SRGN, SRP14, SRP54, SRP72, SRP9, SRRM1, SRRT, SRSF11, SRSF3, SRSF5, SRSF6, SRSF7, ST13, ST7L, STAT6, STING1, STK26, STMP1, STT3B, STX10, STX4, STXBP3, SUB1, SUCLA2, SUCLG2, SUCO, SUGP2, SUMO1, SUPT20H, SUZ12, SYNJ2, SYPL1, TADA1, TAF5L, TAF8, TAF9, TAOK3, TARBP1, TARDBP, TBC1D31, TBCA, TBCD, TBKBP1, TBL1XR1, TCAIM, TCEA1, TCEA2, TCEAL8, TCERG1, TCF12, TCF3, TDP2, TFEC, TFRC, THAP6, THEM4, THG1L, THRA, TIAL1, TIMCC, TIMMDC1, TKT, TM2D1, TM9SF2, TM9SF3, TMA16, TMA7, TMBIM6, TMCO1, TMED2, TMED5, TMEM106B, TMEM123, TMEM161B, TMEM165, TMEM167A, TMEM177, TMEM18, TMEM201, TMEM219, TMEM230, TMEM243, TMEM259, TMEM260, TMEM267, TMEM41B, TMEM50B, TMEM59, TMEM64, TMEM65, TMOD3, TMPO, TMSB4X, TMX1, TNPO1, TNRC6B, TOMM20, TOMM22, TOP1, TOP2A, TP53I13, TPGS2, TPI1, TPM3, TPRA1, TRA2A, TRA2B, TRABD, TRAF3, TRAFD1, TRAM1, TRIM23, TRIM33, TRIM41, TRIM65, TRIQK, TRMU, TRNT1, TRUB1, TSC1, TTC14, TTC17, TTC32, TTC33, TTF2, TUBB6, TUBGCP3, TWF1, TWSG1, TXNDC17, TXNDC9, UBA1, UBA3, UBA52, UBC, UBE2B, UBE2D1, UBE2D2, UBE2D3, UBE2E1, UBE2G2, UBE2I, UBE2J1, UBE2K, UBE2S, UBE2V2, UBP1, UBR3, UBTF, UBXN2A, UBXN4, UBXN7, UCK2, UEVLD, UFD1, UGP2, UHMK1, UMPS, UNG, UNK, UNKL, UQCRB, UQCRC2, UQCRH, USO1, USP11, USP14, USP3, USP42, USP48, USP7, USP8, UTP25, UTP6, VAMP4, VAPA, VEZT, VIRMA, VMA22, VPS13A, VPS26B, VPS26C, VPS41, VSIG10, VTA1, VTI1A, VWA5A, WAPL, WARS1, WASHC4, WDFY1, WDR12, WDR18, WDR27, WDR44, WDR45B, WDR55, WIPI2, WIZ, WT1, WWP1, XPO1, XPO6, XPOT, YIPF4, YTHDF1, YTHDF3, YWHAE, YWHAZ, YY1, ZBTB1, ZBTB11, ZBTB33, ZBTB35, ZCCHC10, ZCCHC9, ZDHHC14, ZDHHC2, ZDHHC20, ZDHHC24, ZDHHC6, ZFAND1, ZFPM1, ZFTRAF1, ZFY, ZMPSTE24, ZNF12, ZNF226, ZNF251, ZNF263, ZNF280D, ZNF283, ZNF326, ZNF428, ZNF431, ZNF44, ZNF444, ZNF451, ZNF569, ZNF644, ZNF678, ZNF770, ZNF800, ZNF862, ZNF91, ZNRF2, ZRANB2, ZXDC
